Paper: PMC6003413
Gene lists read by software from the paper's tables and supplementary files (Rummagene). Names were converted to human gene symbols, whatever the organism studied; row order is not kept.

Column: v1.xml-Table_C_10-Gene
Genes (99): ADAR, ADAT1, ADAT3, ADGRF3, ADNP, AGBL5, AGPAT3, AGPAT4, AKT2, ALX4, ANO9, AP4S1, APC, ARHGAP6, ARSD, BIRC2, C2CD3, CLEC16A, CMSS1, CRPPA, DAPP1, DGAT1, DUS2, E2F1, EPAS1, EPB41, EXOSC9, FILIP1L, FOXK1, FUCA1, GALNT2, GATA2, GLB1, GPC5, GPR37L1, HDDC2, HS2ST1, IL21R, KMT5A, LAMA5, LAMB4, LUZP1, MAML2, MAP1LC3B2, MICU2, MYBPHL, MYO18A, NDUFB5, NDUFB6, NIPAL3, NSMCE2, NT5M, NUP62CL, OPA1, PCED1B, PDCD10, PDE6A, PHF20, PITPNM2, PKNOX1, PLBD2, PLSCR2, PLXNA2, POLR3E, PPIE, PRAG1, PRKAB1, PRKAR2B, PRKCB, PRKCQ, PSMB9, RAB11FIP4, RELN, RGL4, RMC1, SCAMP4, SCRT2, SERINC2, SHF, SIGIRR, SLC16A9, SORBS1, SPTBN1, ST7, STOM, STON2, TAP1, TBC1D23, TBXAS1, TEAD1, TENM4, TMEM258, TOPORS, TRIM67, TRIP4, TSHZ2, TSPAN17, TTC3, ZNF428
